Paper: PMC9618568 (part 35 of 47)
Source: Rummagene, which extracts columns of genes from supplementary tables. Genes are given as human symbols even where the study used another organism, and not in the table's order.

Column: 41467_2022_34255_MOESM6_ESM.xlsx-FIB-Unnamed_0
Caption: the R package Harmony17 (Fig. 1a, b). Differentially expressed genes were identified (Supplementary Data 1–**3**)  Supplementary Data 3
Genes (2177): SETD3, NECTIN2, RNF19B, ZFP36, EXT1, ARHGEF28, ITPRIP, USH1C, FNDC3B, KCTD16, PSMA4, PIK3R3, PDLIM1, SDC2, DENND3, BACH1, NAA35, EBNA1BP2, ANGPT1, ITGB8, WDR72, SULF2, FYN, ADAMTSL3, GUCY1A2, DPY19L2, ATF6, GRB2, PREPL, WNK2, MTHFD1L, RBFOX1, AK4, UQCRH, ABCC9, CNTN5, CCND2, VPS4B, FBXO9, DOK5, CTNNA1, PBX3, PCLO, SVEP1, MYL12B, CDC42BPA, PROCR, SRGAP1, ATP1B3, FBLN5, LDLRAD4, TUB, MAFK, ERO1A, SORD, SULF1, REV3L, AGMO, RSRP1, CTSH, STX12, ELL, RAI14, UBA2, FMNL2, HAO2, IER3, GKAP1, ADRA1A, BCAM, RRBP1, DET1, SFXN2, ECI2, HSD17B4, ATP6V0A4, UBA6, XPA, GRIK2, ZRANB2, EGR1, CTBP2, SRSF10, ODF2L, APOE, SLC36A2, ARL4C, MPPED2, ST6GALNAC3, YTHDF2, AK2, SNX30, TAGLN2, SIRAL2, UBE2H, NDEL1, ACTN1, LDHA, SEPSECS, OPCML, FRK, FRAS1, SMURF2, TSC22D2, MUC1, LATS2, YBX3, AUH, GPCPD1, SYTL4, KLHDC10, FLNB, SYT1, ALPK1, CDK18, PCSK7, KNG1, ATXN2, SLC27A2, GLG1, PRR16, OSMR, U2SURP, TCIM, C1S, ZNF618, SMURF1, ZEB2, ANKH, CFLAR, SLC9A9, HRH1, LARP1, SGK2, PSAP, PROSER2, GABBR1, PEAK1, ABAT, NPAS2, RAB31, RCL1, CAMK2D, TOMM7, SLC22A11, FSTL1, MXD4, MDFIC, NEBL, OGDHL, WDR13, CCDC80, LAMC1, KANK1, PDLIM7, AFF4, MRPS31, CCDC30, UBE2E2, PAX2, NR4A2, RELB, EDIL3, RPS27, BIRC3, IREB2, SORBS1, SLC12A2, PTPN1, HIBCH, STT3B, CYB5A, NSMF, SPPL3, CYP4A11, SKIL, COL4A1, DPYS, TNFRSF21, RBM23, FREM1, SERINC5, SPON1, FBXO22, EIF4G3, MYO10, DNAJC6, DIS3L2, PTPRB, DPF3, TWIST2, GSN, WWP2, ITSN1, ZNF189, RAB40B, GFPT2, NEK9, NFATC3, FGF7, GALM, CFAP251, ZFY, HNRNPU, PRLR, GPR176, FUT6, LEKR1, RIPOR1, LRP12, ITGB1, HS6ST2, TSC22D1, EPAS1, GOLGA8A, RPL22, RP1, TNFAIP2, COL15A1, ST13, RSBN1, POGZ, PLPPR1, PITPNB, IFNAR2, TBC1D8, RAB11FIP3, CYP4F3, TCAIM, CEP350, WDR91, MTHFS, RERG, ABHD2, SH3YL1, DOCK11, EMCN, PPFIBP1, PIM1, CCDC146, RAB20, FGF2, FOXP2, ARHGEF38, SND1, CRISPLD2, ZNF429, MT-ND5, WDSUB1, MTFR1, SPSB1, ZNF814, CRYL1, LBH, TRABD2B, CCBE1, RCN2, MACROD1, ADD1, GPBP1L1, CLYBL, PTPN11, MFGE8, ACADVL, TOX, MED17, FNIP2, GOLGB1, NEO1, EPHX2, ZBTB10, PTP4A2, GRID2, CACNB4, ERCC5, PPP2R2B, NAA16, GTF2F2, BHMT2, XYLB, SLC26A4, EP300, CLDN16, ADGRF5, KIF21A, TPM2, ARHGAP29, CDH11, MYH9, RASSF3, LRRC28, CA10, ZYX, FREM2, SLC35B4, PLCL1, MAP3K8, MAP4K5, TUBE1, FLI1, RIDA, SUGP2, PLPP3, TMEM51, ZHX2, AXL, EIF2AK2, HK1, GATM, PPM1H, GMDS, XPO1, NTRK3, PCM1, RFX2, COL6A2, TGFB2, MACF1, ATP8B1, SLC16A12, ZNF846, DNAAF9, DPYSL2, NRDE2, PRRX1, LRRC49, CCDC85A, NQO2, RSBN1L, HERPUD1, SMS, TSPAN5, UBN2, IRAG1, FGFR1, HSPB1, PANK1, ADGRE5, FYRD1, RPL11, ARHGAP8, SOS1, QKI, BRI3, PRPSAP2, DNAI4, RAC1, KLF6, TIPARP, PRR5, NIPAL2, USP9Y, FILIP1L, PRPF39, CDK10, FAAH, CYRIB, LAMP1, KCND3, CMTM4, NAPEPLD, IMMP1L, EVL, G6PC1, KL, MIDN, CPSF7, MYH10, NAV2, CHN1, RCAN1, TRIB1, GAREM1, SLCO3A1, TMX3, DNAJC11, SYNE1, HPD, PIGR, MSRA, ABCA6, COX6C, CRTC3, NFASC, CPXM2, CDKL1, ITGAV, AIG1, AHNAK, B4GALT1, PPM1L, CECR2, PDE3B, ACSM2A, DSE, GNA14, PXDC1, RPL41, AFM, SRSF1, SLC25A16, MYH11, ARHGAP12, BKGD, PLEKHA5, HMCN1, DEFB1, DICER1, OTUD7A, SMARCAD1, UBR4, ENOSF1, HPN, SLC25A36, ZNF83, USP33, RNF214, CHSY1, GFRA1, BMPR2, ANTXR1, AKAP13, RPS27A, TACSTD2, PAQR5, NCOA2, ATP10A, ABCC4, PTPRG, TNFAIP8, CCDC88A, COLEC12, LMNA, SLC5A12, CLK4, XIAP, EFHD1, ATP11C, DSTN, ANTXR2, COTL1, XRN2, MAMLD1, CNTN3, KLKB1, ROBO1, OSBPL8, SMG6, TIMP2, MPC1, SCMH1, KLHL23, PDPR, WT1, TTC7A, CDH13, PIK3R1, POSTN, CARMIL1, TUSC3, NBEAL1, KCNK5, PCNX1, RCOR3, ATP11A, WDFY2, SLC4A4, PFKFB3, B4GALT5, DPYSL3, PGAP1, RGN, ARNT2, ANO3, LINGO2, CHPT1, CREB3L2, TBC1D16, CALCR, CAST, ANXA1, NFATC1, STARD13, CNBP, DUSP5, HSDL2, MAF, SLC35D2, SLC25A33, LMO3, BCL2L13, YBX1, ADCY2, COL12A1, FGD6, PITPNC1, IDH2, BICC1, PTGR1, OSBPL3, ACO2, FHIP1A, ITIH5, CCSER1, ALDH3A2, WFDC1, THEM4, SERPING1, SGMS2, NELL1, SLC4A7, PROS1, PLXDC2, ELL2, PAPSS2, ROBO2, SGCD, CRPPA, MEF2A, NPR3, ASAP2, SDK1, DMGDH, AFAP1, PIP5K1A, TMEM14B, NABP1, ACMSD, IL13RA1, MARCHF3, SLC2A3, HMGCS1, KAZN, ZNF207, PRODH2, GSR, P3H2, NR3C2, NXN, ST6GAL1, FBLIM1, POU5F1, SNTB2, BICDL1, MICU1, USP32, ITGA5, COL16A1, NHSL1, PDLIM5, DISC1, SCLT1, RBM25, ZFHX3, CD63, SLC5A3, ABCC1, SLC38A6, WNK1, CYFIP2, AFMID, PTPN3, GALNT14, PLSCR4, PARP10, ARHGAP1, VEPH1, NTM, SCAP, AGXT2, BNC2, PILRB, CSRP1, REST, TM4SF1, PSME4, TOM1L1, RNF19A, MYLK, ZNF410, RARRES1, MAPKAPK5, RDH10, CDH6, ZSWIM5, DDX17, IQGAP1, ENTPD5, BAG4, ATXN7, ACTN4, STX18, SHANK2, PNISR, IQCN, COX5A, UQCRC2, MAP2K6, TSHZ3, PAK3, INPP4B, ARHGEF10L, TMEM213, RHOB, ARHGAP10, ADAM17, PDE7A, ZNF331, RBPJ, PTAR1, USF3, HYCC2, PRUNE2, CORO1C, CACUL1, PMEPA1, OTOGL, SH3PXD2B, MAEA, MFSD1, ITGA9, APPBP2, SECISBP2, NT5DC3, CRACD, ENPEP, SORCS2, MYO9B, TENT5A, KLHL29, AVEN, KDM1A, GRK5, CRY1, ARHGDIA, TPD52, NFKBIZ, ADAM12, CPNE1, POR, ANKRD26, PDE7B, TBC1D14, PWWP2A, MICU3, ANO10, TOB2, DDX21, RPL37A, PELI1, TXNIP, RPL35, ZNRF2, COL6A1, SLC6A13, PDZD2, DENND5A, CACNA1E, ESRRG, SETD2, AP1S3, MEGF9, NMD3, ADAMTS1, MBNL1, GPC4, CLU, SMAP2, SEL1L3, ATP9A, ANXA2, STK32B, MTCH2, LURAP1L, RAPGEF2, PLEC, FYB1, VAV3, NCKAP5, GIGYF2, MTR, PRSS23, H3-3A, USP46, MBNL2, PHACTR1, SLC47A2, MOK, HAGH, VWA8, TFRC, GPHN, CNN3, RNF212B, FBH1, CHRM3, LNX1, ZNF33B, STEAP2, PDE8B, MRPS9, RABGAP1, TRIP11, KCNJ3, FANCC, UMOD, RAB27A, PLCG2, ASPH, PCDH9, CDK8, ABHD6, ARHGAP15, ANKIB1, UPP2, ZNF397, INTS8, LAMA3, RAD21, LITAF, MT-CO1, SLC2A9, TRIM13, PCSK5, ZNF586, FGF14, ADRA1B, FRMD3, ARHGEF7, PDLIM3, EAF2, GNAQ, MSI2, RDX, RGS12, GLDC, ASXL3, LHFPL6, NPHP3, LDAH, C2CD5, CRBN, PTPRS, ATP5F1A, KIAA1671, ANXA4, CNOT4, RNASEH2B, PLXNB1, SACM1L, TMEM87B, SLC16A9, SNX9, ACAT1, AOAH, C3, FBXL4, PELI2, IRAK1BP1, KLF2, RXFP1, DCAF8, FAM20C, SLC12A3, CD55, IGFBP5, RPL6, SLCO2A1, GPC5, CHURC1, FGGY, ATP6V1E1, FBP1, RHEB, SEC24D, MACC1, SYN3, MSN, CLDN1, FASTKD1, SLC13A1, SLC22A6, TOP1, ATG4B, HNRNPD, TMEM72, D2HGDH, ADD3, SAT2, KLF7, DMXL1, RBKS, GADD45B, EPB41L3, MIA2, MID1, ABI2, MAP3K13, RAPGEF3, PPARG, TRPM7, FOXO1, SPP1, RPS2, ATP1B1, C12orf75, KCNIP4, SDC4, CGNL1, RHOA, NOSTRIN, MTO1, AFF1, SLC8A1, LYN, ASAP1, SMG7, DDX46, XPR1, BAIAP2, CMBL, GPAT3, FNBP1L, SLC12A1, KCNJ16, SOX4, EIF1AX, AP3S1, CPED1, GRID1, DIAPH2, SLC25A42, SOX9, PRICKLE1, BACH2, IQCJ-SCHIP1, TNXB, HEG1, MCU, GALNT18, BPTF, FOXP1, SDHB, SLC43A2, FARP1, ANKRD28, MAP4, CPM, RNF144A, CASP4, NFIX, LUC7L2, RASGEF1B, SLC35F5, HIVEP2, DAB2IP, ZNF91, EPB41L5, AHCYL2, TNFSF10, EFEMP1, ESPN, TBC1D9, MAPT, HMGN3, TEAD1, LTBP3, TTC39C, RUNX1T1, CACNB2, TARDBP, TAX1BP1, PACS1, EEF1A1, HS6ST3, CAVIN1, PPP2R5A, RAP2C, FRMD6, DPYD, HACD2, ABL2, LYST, CLIP2, STAC, DNM2, TPST1, RAD52, LRP1B, RPS3, TANK, KIAA1958, ZC3H14, CLPX, TNFRSF14, CHSY3, ZNRF3, CHD1, ACY1, CNTN4, ZNF518A, FAP, MAFF, KYNU, SLC28A1, ZNF69, ANO5, NPAS3, MET, ZNF804B, CACNA2D3, SSBP1, DGKB, KLHL13, MPRIP, TGFBR1, JARID2, RBMS1, CD2AP, SPINT2, CSPG4, TMEM232, PPM1K, FGFR3, SHB, RHCG, GAB2, DHTKD1, GPRC5A, MRPS5, PDE4B, RALGPS1, FBN1, MFF, NR4A3, CLSTN3, HADH, GPR137B, RBMX, SAMD12, SLC24A3, CALU, MGP, SULT1C2, UBASH3B, UPB1, FAM20A, TRPV4, RLF, PAPPA2, HIVEP1, MTSS1, BMPR1B, ADH1B, TPCN1, CEP112, NEXN, PCDH17, PPARD, HIBADH, FBXO21, RAPGEF1, GATA6, CAPZB, CRTC1, GNAS, HDAC4, DCBLD2, DPEP1, ANKHD1, MAP2, SIPA1L2, ANK3, BHMT, GNGT1, EZH1, COPA, PCNX2, CSNK2A1, SORT1, ACAD11, MICALL2, ATRNL1, CLIP1, IFT88, ZSWIM6, PPARGC1A, SPOCK1, PEBP1, NET1, RGL3, RELCH, TP53BP2, SOS2, PTBP3, TRPV1, CAT, SH3PXD2A, NAMPT, KCNJ15, RPS29, RNF180, IMPA2, DENND2A, AMOTL2, GEM, LTBP1, RPS24, VDR, RAMP1, PTER, MAGI2, SUCLG1, PLEKHA4, PPP3CC, CDS2, SLC7A8, NRCAM, SLC25A48, DENND2B, ARSB, LCAT, COL1A2, CAMK1D, EBF1, POFUT3, POLI, ESR1, CDHR3, ITGA2, IL4R, LARP7, NAV3, KCNQ5, RASAL2, RHEX, ACSL3, CLIC4, RIC8B, ADGRB3, REL, FHL2, SCN2A, NAV1, PTPN9, HIP1R, C1R, TAGLN, AKAP12, VIM, RPH3AL, IGF2R, PCDH15, RNF213, KIAA0232, DGKI, SPEF2, NUP160, GSAP, EIF3K, CHD9, SP100, VCL, IL18, PLEKHH2, USP40, ATP6V0D2, HOOK1, GTF3C2, GK, DEPP1, NCEH1, MAPKAPK2, IQGAP2, ZFAT, TRANK1, ZSWIM4, STAMBPL1, ARHGAP6, NDUFB1, CMC1, S100A10, IGFBP7, PKP4, CSNK1A1, ATP5MK, ABCC2, NFE2L1, GPRC5C, PDCD10, RREB1, EPHA4, PID1, RNPC3, BGN, PROM1, CUBN, TPT1, BTAF1, SNTB1, ANAPC16, SLC41A2, ELOVL5, SEMA6D, SAMD4A, ERRFI1, IP6K1, ABCA5, SBNO2, ATXN7L1, PLOD2, ADAMTS10, LAMA4, CASR, CIRBP, SGK1, PCK1, MT-ND6, RPS19, ACTG1, SFXN5, PKD1, MCTP1, CEP57, SEPTIN9, TIMP1, PTPN13, NNMT, IP6K2, FBLN1, NR2C1, KLHL24, MAST4, TMEM59, EHBP1, SLC30A9, LRRFIP1, EIF5, MEI4, TOX3, CDH9, VIRMA, KIF12, TPM1, AOPEP, ADHFE1, PCMTD1, KCTD1, MTARC2, SRPX2, CHIC2, TUG1, DDX1, USP54, CSGALNACT2, MECOM, KIAA0319L, DDX39B, VPS8, OBSCN, ADARB1, IDH1, PAPPA, RPS3A, DGKG, PLCB1, HPCAL1, NUDT4, PPP1R16B, DCN, MROH7, RPS15, RAVER2, TUBGCP3, TIMP3, XRCC4, SCN9A, JUNB, HSP90AB1, PHF20, ENPP1, CENPP, SLC35D1, ADAMTS12, KLF10, CYSTM1, TRPM6, ZNF626, MSRB3, CALM1, TRAPPC6B, HSP90AA1, KLHL20, TMEM94, HELZ, WWOX, GPRIN3, ADAMTS16, AGPAT5, L2HGDH, RPL14, MCF2L, NR4A1, TMEM63A, PDGFRB, EFNA5, DENND1A, CTSZ, TWSG1, ERN1, IFT43, TRIO, NOD1, PAPLN, TENM3, TMTC1, SYTL2, PSD3, TAOK1, FER, SLC12A6, ARAP2, NEGR1, BIN1, RALYL, PDE1A, CUL1, NPL, MYO1B, COL5A2, VPS13C, PDZK1, NRG3, CTTNBP2, SLC44A3, NFIB, DECR1, FRMD4B, STAT3, PPP4R3A, AGO2, CPEB2, PPP1R21, ENPP3, TLE2, ATP5F1E, SCIN, LAMA5, GIPC2, RPL12, MB21D2, KDM6B, CREB5, SLC7A7, PHYHIPL, TANC2, GLS, BCKDHB, P4HA2, MT-ND4L, WWTR1, RABGEF1, UTY, FLRT2, SFXN1, ANPEP, ATP2A2, SMYD3, KCNK6, ZC3H6, STK17A, NCOA7, GRIN2A, CHST11, MST1, HNRNPDL, RPS6KA3, DDX55, PIK3CB, NFYC, FCHO2, FGD4, AKAP11, L3MBTL4, NEDD4L, LPAR1, RARB, SLC13A3, EML4, KCTD12, JAZF1, CELSR1, GP2, SOD2, MCTP2, YAP1, ZDHHC21, MLXIPL, WFDC2, TSHZ2, MERTK, ADAM9, VMP1, CLIC5, BNIP3L, TGFBR3, SSH1, ARMC9, COL14A1, GADD45A, EPC1, CDC27, TCEA1, NME3, ZFX, FOXN3, BBS2, CEP85L, RASA2, ARHGAP26, RTTN, TSEN15, IGF1, ARID5B, ENAH, RPL10, SOCS3, AGPAT4, SLC1A1, NHLRC2, DNM1, CPPED1, UBR1, MYO9A, HSPG2, PTS, ZNF609, GLIS3, MYOM1, HNF4A, CBLB, LTBP4, DLGAP1, RHOQ, SUDS3, KCNMB2, LARP4, HECW1, DENND5B, MPZL1, NOS1AP, MSMO1, MGAM, LDLR, CHD2, BTG1, FMO4, BTD, CEP128, ITGBL1, MATN2, GLCE, EVC, ARID1A, AMN, MLLT10, SUSD6, UNC5C, WDR1, FUT8, GSE1, LLGL2, WDR33, FN1, SCTR, SLC22A23, HDAC7, SSH2, SON, EDA, MDGA2, PDE10A, MIOX, TACC2, IGFBP6, MYO1E, ZHX3, LGALS3, FTH1, ZNF780B, MEIS2, N4BP2L2, RPL31, LDB3, LRP2, TSC22D3, PICALM, MACROD2, KLHDC2, MYADM, RBM10, AKAP1, TPM4, PPP1R13B, ABLIM1, CHKA, IGFBP2, ACADM, FGF1, RC3H2, TBX2, LAMC2, DDAH1, ZMYND11, MYO1D, LDHB, UGCG, BRD4, PLSCR1, MYOM2, ACTR3, TC2N, THBS1, STXBP1, ETFDH, ERBB4, PDE5A, TMPRSS2, TOGARAM1, TMSB4X, UBE2E3, HADHA, AP5M1, ACSM2B, PLCE1, PLEKHM2, MAOA, UST, ZMAT1, LMCD1, ASS1, VPS13A, ACADSB, MT2A, VEGFA, ZNF75D, CHST15, PPP2R1B, PIEZO2, TBC1D8B, PALLD, SLC25A25, PDE8A, NHEJ1, SLC38A11, PDXDC1, HSPA5, TNRC6A, MRTFA, RNF217, COBL, DAPK3, CA12, ITGB6, KIAA1191, DMD, AHR, PTPRJ, RNF145, ZBED5, RCBTB1, TFCP2L1, DCDC2, AEBP1, PRKRIP1, NALCN, RASSF7, GNAI1, ALDOB, TBC1D22A, SLIT2, GAS7, GALNT17, DENR, ZXDC, YY1, ADAMTS17, C1orf21, ST3GAL1, HECTD4, RAB3IP, PDE9A, SLIT3, C1orf198, SP3, DDX3Y, COL25A1, VCAN, MT-ATP8, THRB, CHD7, PEPD, NAP1L1, ICE2, LMOD1, TJP1, MTUS1, SHROOM3, CEP170, GOT1, MARCHF1, PAH, SERPINE1, RPS8, LUC7L3, ADAM10, MME, CLCN5, NTN1, NIBAN2, SLC17A1, PCDH7, ETS2, STOM, CRIM1, PER2, LTF, ARIH1, RNF152, PLEKHG1, AFAP1L2, MEF2C, YLPM1, NFATC4, GPR155, TTC28, TPRG1, CYRIA, SNTG1, TBCA, CCDC148, RUNX1, LRRC8D, SMOC2, PREX2, LIMA1, ADGRV1, DBT, CFAP70, CLMN, CEBPD, PDK4, SESN1, ENTPD1, NFKB1, CTNNB1, ANKMY2, SVIL, LTBP2, SLC14A2, ADAMTS6, ACSF2, VGLL3, CD24, CUL5, RAPGEF4, CDC14B, AGAP1, RERGL, SPARC, ZNF507, LIN52, DPP6, AIMP1, CAMK2G, LANCL2, PARM1, ERCC1, FBXO17, ERG, CEP135, UGT8, SKI, NALF1, JMY, XYLT1, FAM184A, TBC1D1, FTCD, ARHGEF17, MCF2, ESRRA, SERPINE2, STK3, KHDRBS1, BANP, RFTN1, AHI1, AGTR1, PARP8, SPARCL1, CACNA2D1, CDK17, GAS2, ACO1, ROR2, SPTAN1, NRXN3, ESYT2, CCDC3, CCDC14, RNF144B, TMEM245, RNF24, ITGA8, THSD4, SYNJ2, KCNT2, HIPK2, RASSF4, CCDC66, CABLES1, SFRP2, RASA3, CSRNP1, ICA1, FN3K, COL6A3, CWF19L2, TAF1D, ITPKC, LHFPL2, TMEM38B, FGF13, SNX29, NBL1, C1RL, RHOBTB1, MYLIP, ACSL1, PDE4C, FOSL2, HNRNPLL, PRICKLE2, BCL6, CALB1, LARP1B, FNTA, RPS12, ZFP36L2, GRAMD1B, STS, LRRK1, CYP1B1, BANK1, AK3, AKAP6, COL21A1, CRADD, TMEM132C, RPL13A, FRY, NUP98, DIPK1A, FHIT, MICAL2, PITPNA, GPBP1, EIF1, PTPRE, GAPVD1, CNOT12, IRF2, PPARA, ABCC6, NIPSNAP2, CLUH, NRP2, ARID1B, SORCS1, TMEM165, PARD3B, PODXL, CMYA5, FAM133B, ADCY9, LPP, ZFC3H1, FLNA, FXR1, KIFC3, TINAG, ETS1, CLDN10, SLC22A8, ATOSA, SOX6, NID1, RGS6, UACA, SH3BP2, ARHGAP23, PATJ, RAP1B, DUSP1, HGD, SSBP3, SLC47A1, MAML3, SLC19A2, MIDEAS, TMTC2, CHDH, IGSF11, PFKL, AKAP9, NT5DC1, KIF13A, IPO7, IL1RAPL1, FAT3, SCN7A, GSTO2, TFDP2, FIGN, NR3C1, YWHAG, MTIF2, CCNL1, RBM20, ACP3, SMAD3, COL23A1, DCC, EDNRA, GRB14, GBA2, TMEM52B, RPS28, TANC1, PLAUR, TRPM3, ZFPM2, SLC60A2, DMTF1, MOB1B, MSL2, THBS2, SOX13, ARHGEF10, DAAM2, KHK, SHMT1, MOXD1, LIPA, KLHL3, GON4L, PI4K2B, ORC4, ANXA5, FDFT1, MAP3K14, PRRC2C, NCOA6, IL1R1, ATF7IP2, PECR, TTC38, NFIL3, SAMHD1, BMP1, PPP4R1, CCN4, RIN2, ATF3, ATP13A3, MRC2, BOC, SMTN, PTMS, LAPTM4A, NAP1L4, DSCAML1, TUBB6, TRIP4, THSD7A, INHBA, DUSP16, SETBP1, PHLDB1, LOXL2, PHTF2, PBLD, ZNF385B, CTDSPL, PAX8, UGP2, IL6R, ALG13, COL8A1, STON2, MAP7, ZBTB7A, PRKX, SNX8, FGFR2, ADAMTS2, PLEKHA7, DDHD2, COL5A1, CXCL14, ZBTB46, IFI16, ZNF277, PRKD1, ACTA2, LIMCH1, CNNM2, CCL2, FTL, KITLG, CCDC198, XRRA1, ATP6V0E1, PIP5K1C, RTN4, SGIP1, CYP4V2, RCAN2, ATP6V0A1, SMAD4, RASGRF2, CALCRL, SLC22A5, TRHDE, EGF, USP36, GNA13, ZYG11A, SLC5A10, FAM135A, COL4A2, PXDN, PLIN5, LIMS1, MINDY2, DDR2, SNX5, FXYD2, RPS6KA5, PGPEP1, NR2F1, CPEB4, SAFB2, DOCK8, MYOF, TMEM131L, MCC, CTTNBP2NL, WEE1, VAMP2, MEDAG, SRSF6, SLC6A12, KIF26B, MEGF6, PLPP1, CNN2, COA1, FHL1, FAM117B, TBL1X, PEMT, SLC3A1, PTH1R, ZFHX4, DST, CHD3, EPM2AIP1, GREB1L, ARHGEF3, ATP6V1H, AGPAT3, AK9, TXNRD1, AFF3, NINL, DAPK1, EEPD1, REPS1, CTIF, ZFP36L1, BRWD1, DDX5, RIOK3, COL4A5, TNIK, OGDH, LASP1, LYPLAL1, CELF2, FAM114A1, ATL2, BMP2K, ARHGAP35, KCTD3, RIN3, UNC13B, MYL9, DCLK1, OCIAD1, HSPH1, ATP1A1, CLSTN2, ETV6, PLG, SLC66A2, SH3BP5, HS3ST3A1, TRA2A, CNN1, FMN1, ABCA9, GPX3, DEPTOR, PARD6B, ABI3BP, RNF150, GRK3, DCLK2, RBM33, RHOBTB3, ZNF44, CTNNA3, COL11A1, ADGRL3, KCTD8, AFG1L, ZMYND8, TNC, HYCC1, BASP1, MMP19, ENO1, ACTB, PTPN4, CALD1, ADGRL2, ZNF697, GOLGA4, GRM8, CCN2, GLYAT, ITGA3, CEBPZOS, SAMD5, PRKCZ, IL1RAPL2, NDUFB8, DIXDC1, LRCH1, SERPINF2, SUPT20H, EGFR, CCN1, CLCNKB, TM7SF3, RAD23B, DAPK2, ASPA, RPL36, PPM1D, THAP4, CD46, SRPK1, NLGN4Y, IVNS1ABP, GLI2, PIP5K1B, TENM1, AMMECR1, ALDH4A1, ANGEL2, EHHADH, ADAM19, HNRNPH1, SIM1, FSTL3, SLC17A3, ACACB, GPC6, MRPS6, CAMSAP2, IGF2BP2, LRIG3, COL4A4, GCNT2, NHSL2, CSMD1, RANBP3L, LSAMP, PHLDB2, SLC34A1, SEMA4A, SEMA3C, IRS1, STK38L, ACER3, HPSE2, ADGRD1, NCOR2, FKBP5, ZBTB16, SRRT, KANSL1, FBXO7, ATP5F1C, MMP7, NBEA, TMEM117, PTPN2, ATP2B4, CEBPB, MCL1, SLC16A10, ANGPT2, RANBP2, BHLHE40, SNED1, PALM2AKAP2, PTPRC, ALDH1L1, COL1A1, PARVA, CYP3A5, TGFB3, STPG2, SLC7A1, SLC12A7, KIFC2, KCNJ1, NOX4, EEIG2, ENTREP2, ZNF521, BACE2, PFKFB2, ZHX1, MAP1B, RPL32, LDB2, RPL35A, TNFAIP3, NRK, ITGA11, RUNDC3B, SEMA4D, ANKRD36, SELENOO, USP2, SYNPO2, NUAK1, HOXD3, RXRA, DZIP1, ATE1, TCF4, ABCA1, OGA, UAP1, KIAA1549, TES, ADAM22, URGCP, BAZ2A, EMP1, ADAMTS3, SCNN1A, RNF115, SRSF2, PIK3C2G, NDRG1, NFATC2, NSD1, ALDH6A1, PTPN14, ZC3HAV1, LRP1, HDHD3, FOXN2, FOSB, EPS8L2, GGT5, AGFG1, ANO6, PTH2R, PDE3A, HIF1A, ADAMTSL1, DOCK3, MANBA, EDNRB, ID4, RYR2, PTGER3, PRAG1, RSRC1, MYRIP, GATA3, JAG1, GAB1, TSPAN4, SRGAP2, FER1L6, TNFRSF11B, ISYNA1, ANXA3, RND3, CTSD, DTNA, TRPC6, FRMD4A, OSBPL11, ACOT11, RPL37, TCEAL4, SHPRH, PRKN, SLC20A2, RBMS2, S100A6, PHLPP1, UBAP1, ACSL4, KATNAL2, RYR3, B2M, PRKCA, TRAF3, HOMER1, SIPA1L1, RPS6KA6, RPL26, TEX2, PCCA, CPE, COL3A1, CPEB3, FOXO3, AASDH, PTGIS, PPP1R12B, TTC21B, ADAMTS9, FERMT2, SWAP70, ARID5A, ESRRB, JAM3, LCLAT1, LPXN, LGR4, CD44, SAMD4B, FAM199X, NASP, SYNE2, MOB3B, SLC20A1, DCP1B, LONRF2, TBC1D4, GLCCI1, ALDH1A2, ERCC8, AKR1A1, SRSF3

Column: 41467_2022_34255_MOESM20_ESM.xlsx-Supplementary_Data17-gene_name
Caption: transcriptional enhanced associate domain (TEAD) family transcription factors in PKD-CDC (Fig. 8c, Supplementary Data **17**)  Supplementary Data 17
Genes (390): HOXD13, BHLHE22, RORC, FOSL1, EVX2, MSX2, POU3F2, SRF, SREBF1, IRF1, TBX15, NR3C2, HOXD11, XBP1, RFX4, NFE2L2, KLF13, KLF9, SCRT2, TEAD1, NFIX, HNF1B, ESR1, PLAG1, SOX13, TBX19, VSX1, TEAD4, NFE2, KLF4, POU3F1, TFEC, CLOCK, RXRG, SOX15, MEF2B, PAX9, HES7, RXRB, GLIS1, MXI1, CREB3, RAX2, FIGLA, FOXH1, HOXA13, NRL, MEOX2, MNT, ZBTB7C, IRF5, MYCN, DBP, CREB1, HINFP, MNX1, OLIG1, NKX2-3, TBX4, TBXT, OTX2, NR1H4, ZIC3, ISX, ERF, USF1, E2F6, ELK3, SOX4, BHLHE41, MGA, GSC, LHX2, RUNX1, MYC, VSX2, REL, VAX2, HEY2, SOX10, ZBTB7A, SRY, RBPJ, SPIB, YY1, ESRRB, KLF16, GATA6, ERG, MAFG, ZIC4, GLIS3, FOXC1, SOX21, RELB, FOXB1, NEUROD1, ZSCAN4, MTF1, SMAD3, SPIC, ELF1, HOXC11, CEBPG, NOTO, ELF5, EMX2, TBX5, IRF2, FOXK2, ID4, MLXIPL, RORB, POU3F4, TGIF1, JUND, TFCP2, SP2, BHLHE23, HOXB13, FOXC2, ETV2, E2F7, TWIST1, JUNB, E2F8, ATF7, STAT3, POU2F2, NR2F1, NKX2-8, TP63, DLX6, MAFF, GCM2, FOXK1, HES5, FOXF2, ETV5, TFDP1, SPI1, RUNX3, NHLH1, GCM1, EN1, SP8, POU6F1, HOXB2, ONECUT1, FEV, NKX3-2, EGR1, ESR2, HOXB3, TEAD3, PRRX1, VAX1, SHOX, FOS, GATA5, TFAP4, GSC2, NRF1, BARHL2, ETV3, HSF1, RFX2, GABPA, ZBTB18, BSX, NFYA, HLF, NEUROG2, PKNOX1, BACH2, POU5F1B, HOXC13, ZNF282, ZNF263, TGIF2, SP4, PAX4, BARX1, ETV4, HIF1A, SP1, FOXP3, LMX1A, PITX3, MEIS1, FOXG1, ESX1, MSX1, HOXA5, TBX21, POU6F2, SIX2, HNF1A, NFIA, FOXO4, YY2, GLIS2, NKX6-1, NR4A1, ZNF740, TP53, FLI1, HOXC12, ETS1, ZNF143, TEAD2, GSX1, ASCL1, THAP1, LBX1, MAX, PHOX2A, PROX1, ESRRA, EN2, POU5F1, TCF4, MEF2D, TFAP2A, HOXD12, CEBPB, JUN, CDX1, EOMES, IRF3, CTCFL, EMX1, POU4F3, HMBOX1, HOXA10, ZNF410, KLF5, ZNF354C, TP73, TFE3, UNCX, FOXA1, OLIG2, HOXA2, IRF7, MEF2A, MSC, NFKB1, REST, GSX2, ZBTB33, CEBPA, HIC2, MAFK, EVX1, USF2, TCF7L2, NEUROD2, PPARG, EGR3, ELK1, SREBF2, ETV1, LHX9, MIXL1, PBX2, CDX2, ZBTB7B, PAX1, TFEB, PBX1, LMX1B, GBX1, MYF6, SCRT1, SPDEF, NFKB2, RHOXF1, SOX8, MYB, EGR2, CREB3L1, MEOX1, HESX1, IRF8, NFATC2, FOXI1, FOSL2, TBX1, RFX5, HSF4, MEF2C, BCL6B, RELA, FOXP2, PBX3, BHLHE40, NR3C1, JDP2, DUX4, POU2F1, NR2C2, RAX, PKNOX2, POU4F1, GATA3, ELF4, EGR4, PAX3, HSF2, TCF7L1, FOXO3, DMRT3, SIX1, HOXC10, AR, PAX5, MEIS2, IRF4, LHX6, FOXO6, IRF9, FOXL1, ETV6, EBF1, LEF1, RARA, RORA, TBX20, KLF14, ZIC1, ELF3, SOX9, NFIC, DUXA, CTCF, MITF, POU4F2, FOXD1, E2F1, PRDM1, ZBED1, GATA2, RFX3, RUNX2, VENTX, INSM1, MZF1, ZEB1, RREB1, CEBPE, TBX2, TFAP2C, NR4A2, VDR, ZNF384, OLIG3, FOXD2, BATF3, SP3, FOXP1, E2F4, ALX3, LBX2, NKX6-2, TFAP2B, PROP1, NR2F2, HEY1, CEBPD, ELK4, EHF, ISL2, ATF4, PAX7, STAT1, GMEB2, GLI2, TBR1, POU1F1, SNAI2, TCF3, MEIS3, ZNF24, PDX1, MYBL1, GRHL2, GBX2, CENPB, NFATC3
